Paper: PMC11975173
Source: Rummagene, which extracts columns of genes from supplementary tables. Genes are given as human symbols even where the study used another organism, and not in the table's order.

Column: BJU-135-810.nxml-Table_1-Gene; BJU-135-810-s001.docx-0-Gene
Genes (22): PDE1B PDE6A PDE1C PDE7A PDE6B PDE6C PDE8A PDE4D PDE9A PDE11A PDE4B PDE3B PDE4A PDE7B PDE10A PDE8B PDE4C PDE3A PDE2A GAPDH PDE5A PDE1A
